Source: Rummagene, which extracts columns of genes from supplementary tables. Genes are given as human symbols even where the study used another organism, and not in the table's order.

Genes (7): FN1, HYAL1, TIMP1, CD44, MMP1, GAPDH, HAS3
Column: v1.xml-Table_2-Gene

Paper: PMC4076702
